Paper: PMC6125682
Source: Rummagene, which extracts columns of genes from supplementary tables. Genes are given as human symbols even where the study used another organism, and not in the table's order.

Column: gky570.nxml--Gene_ID
Caption: diabetes or obesity provided overwhelming support for the validity of our ENST-based analysis (Table **2**)  CORE-IS genes with established links with insulin biology or metabolic disease. A large-scale version of this table is available as supplementary material onlineMAGI3MAPKAP1MAPRE3MAST3MAT2BMCCMCCC1ME2MRC2MROH7MROH7-TTC4MSRB3MSTNMTDHMTF2MTPNMTRF1MUSKMYBPC2MYL1MYL12AMYLK4N4BP2L1NCAM1NDUFAF5NETO2NINNSFNUCB2NUP210OARD1OSBPL6PARK2PCYT2PDHXPDLIM7PGK1PGM2PHKBPKMPLXDC1PON2PPM1LPPP1R3BPPP2R5CPRDX6PRKAG3PRRX1PRSS42RAB29RAB30RAB40CRAPH1RCBTB1RDH10RND3RNF10ROBO1RXRGSATB1SEC61A1SEPT11SESN1SESN3SETDB2SFRP4SGCGSGMS2SH3PXD2ASH3RF2SHISA2SHISA4SLC16A10SLC27A1SLC43A1SLC4A4SMIM8SMTNL2SOS2SPARCSSX2IPSTK38STK38LTACC2TANC2TPRXLTSPAN15TSPAN3TSPAN9TTC8TUBGCP4TULP4UBE2G1UBE4AUNKLUSP25VCLVPS8WWOXXPO4ZEB1ZFAND5ZMAT3ZMYM2ZNF274ZNF282
Genes (106): AASS, ABCG1, ABHD2, ACADL, ACOT11, ACSS1, ADPRHL1, AGL, AKR1B15, ALDH1L1, ALDH1L2, ALDH6A1, ANKRD50, ANKS1B, ASCC1, ATAD2, ATP1A1, ATP1B3, ATP2A2, B4GALT6, BCL2L11, BDH1, BLTP1, BRD8, CAB39L, CACNB1, CALM1, CARNS1, CBX7, CCDC25, CCDC69, CCNB1IP1, CD151, CD38, CDIN1, CDK14, CDK2AP1, CEBPD, CEBPG, CERS6, CERT1, CFAP107, CLIP4, COL15A1, COL5A2, COL6A1, CORO1C, CRBN, CTH, CTSF, DAAM1, DAPK1, DAZAP1, DDR1, DHRS7, DHTKD1, DPYSL3, E2F3, ECT2, EDEM3, ELP2, EML4, EPDR1, ERBB3, EZH1, FARP2, FAT1, FERMT2, FHIP1A, FOXP2, FRMD3, G0S2, GADL1, GCLC, GLUL, GPAT3, GPD1, GRB14, GRIA3, GSR, HBP1, HEXIM1, HNRNPD, HOMER1, IGF1R, ING5, INSR, ITIH5, KCNN3, KLF12, KLF15, KLHL2, KLHL31, KPNA2, KPNA5, LAMB2, LDHA, LDHB, LGALS1, LGR5, LIN52, LPL, LRRFIP2, LRRN3, SANBR, SIRAL1

Column: gky570.nxml--Gene_ID_1
Genes (103): MAGI3, MAPKAP1, MAPRE3, MAST3, MAT2B, MCC, MCCC1, ME2, MRC2, MROH7, MSRB3, MSTN, MTDH, MTF2, MTPN, MTRF1, MUSK, MYBPC2, MYL1, MYL12A, MYLK4, N4BP2L1, NCAM1, NDUFAF5, NETO2, NIN, NSF, NUCB2, NUP210, OARD1, OSBPL6, PCYT2, PDHX, PDLIM7, PGK1, PGM2, PHKB, PKM, PLXDC1, PON2, PPM1L, PPP1R3B, PPP2R5C, PRDX6, PRKAG3, PRKN, PRRX1, RAB29, RAB30, RAB40C, RAPH1, RCBTB1, RDH10, RND3, RNF10, ROBO1, RXRG, SATB1, SEC61A1, SEPTIN11, SESN1, SESN3, SETDB2, SFRP4, SGCG, SGMS2, SH3PXD2A, SH3RF2, SHISA2, SHISA4, SLC16A10, SLC27A1, SLC43A1, SLC4A4, SMIM8, SMTNL2, SOS2, SPARC, SSX2IP, STK38, STK38L, TACC2, TANC2, TSPAN15, TSPAN3, TSPAN9, TTC8, TUBGCP4, TULP4, UBE2G1, UBE4A, UNKL, USP25, VCL, VPS8, WWOX, XPO4, ZEB1, ZFAND5, ZMAT3, ZMYM2, ZNF274, ZNF282
